Paper: PMC9991871
Gene lists read by software from the paper's tables and supplementary files (Rummagene). Names were converted to human gene symbols, whatever the organism studied; row order is not kept.

Column: v1.xml-Table_1-Stimulation_reagent
Genes (7): IL10, IL2, IL21, IL5, IL6, IL7, IRF6
